Paper: PMC8431528
Source: Rummagene, which extracts columns of genes from supplementary tables. Genes are given as human symbols even where the study used another organism, and not in the table's order.

Column: ijms-22-09162.nxml--Cytokines
Caption: in GCF from periodontitis patients compared to control subjects (p < 0.05) (Figure 2E,F,H,J,L, **Table 2**)  Analysis of cytokines in the GCF from periodontitis patients (Mean ± SD)IL-4IL-2CXCL10IL-1βTNF-αCCL2IL-17AIL-6IL-10IFN-γIL-12p17CXCL8TGF-β1
Genes (8): CCL2 CXCL10 CXCL8 IL10 IL17A IL2 IL4 IL6
